Paper: PMC3439911
Source: Rummagene, which extracts columns of genes from supplementary tables. Genes are given as human symbols even where the study used another organism, and not in the table's order.

Column: supp_gks521_nar-00757-c-2012-File007.pdf-0-Name_of_negative
Caption: Supplementary Data
Genes (10): FOXP1, CYLD, IRAK3, ITCH, SOCS3, TNIP1, SOCS1, OTUD7B, ZMYND11, RNF11
